Source: Rummagene, which extracts columns of genes from supplementary tables. Genes are given as human symbols even where the study used another organism, and not in the table's order.

Genes (73): FOXC2 AUTS2 SYNGAP1 CDX2 NUFIP2 MEOX2 SLC39A6 ONECUT1 PRDM13 VGLL3 CACNA1H CACNA1A FOXF2 FAM76B MAF NKD2 IQSEC2 NR4A3 NCAN CCNT1 RBM33 C21orf58 YY1 SHANK1 ZNF281 HAND1 CACNA1G PRRT1 DYRK1A SKOR2 OTX1 SKIDA1 CPEB4 SELENOP CBL GSX2 ABTB3 ARID1B TAF2 TSC22D1 RHOBTB2 HRCT1 ZIC2 FOXA2 MAFA BEAN1 EPB41L4B HRG GATA6 FOXB2 BMP2K VGLL2 CBX4 SIAH3 ZIC3 POU4F2 NLK PRICKLE3 SORBS2 USP34 FAM120C POU3F3 LRCH1 POU4F1 RNF111 CHD8 ONECUT2 ERC2 DLGAP3 FOXG1 NKD1 HOXA1 MAFB
Column: elife-59879-fig3-data1.docx-0-Protein
Caption: within a 13 amino acid stretch, which identified 74 proteins (containing 78 HisC sequences; **Figure 3—source data 1**)  HisC proteins in the human genome and their subcellular location

Genes (75): ANKRD26 TOM1L2 APC ASCC3 ROR1 FLT4 LZTS2 LMTK2 ERBIN KIRREL1 ZFYVE16 ACACA IBTK POC1B KHNYN CACHD1 LSR AKAP12 YTHDC2 CUEDC1 ITGB1 KIF14 RPS6KC1 PKP2 SDK2 OCLN PATJ DSG1 LRP6 PARD3 CEMIP2 DSG2 VANGL1 CELSR1 SQSTM1 MARK3 KIAA1217 MACF1 ACACB SCRIB PKP4 PTPN23 CXADR DVL3 KEAP1 ZFYVE9 ITSN1 DVL1 MARK1 PIK3C2B DLG5 PDZD4 ROBO1 TMEM131L RABEP1 NKD1 DVL2 TRIM26 ROBO2 CCDC8 N4BP1 ZC3HAV1 CPD FLOT2 HIP1 PHLDB2 FCHO2 SDK1 TTF1 EPHA2 TNKS STAM NOTCH2 SNX29 ROR2
Column: elife-59879-fig8-data1.docx-0-Protein
Caption: text; numbers correspond to unweighted spectral counts > 95% probability (for full list, see **Figure 8—source data 1**)  Full list of BioID hits obtained with wt or mutant Nkd1-BirA*

Genes (65): EFNB1 PARP12 SLC12A2 PTPRG TFRC HRNR ATP1A1 DLG3 ARG1 JPH1 AXIN1 STX6 CTNNB1 GSDMA ARL13B UNC5B IPO8 ELAVL1 GTPBP4 AMER1 RELL1 N4BP2 CCDC77 CDC42BPA STON2 CXorf58 ATXN3 TIAM1 KIAA1549 PLCH1 TRIM13 USP6NL PPP1R16B TRAFD1 MARF1 FARP2 BLTP1 MPZL1 TRIM41 FAM135A TMEM201 GAB1 FLG2 SERPINB12 DEPDC1B USP54 KIF26B APPL1 PCDH19 CUL3 ARHGAP22 PPFIBP1 FAM171A1 SHISA2 FRS2 EFR3A ARHGAP32 PARP14 PCDH7 ATP2B1 CEP89 SLC38A1 HSP90B1 PRKDC TAX1BP1
Column: elife-59879-fig8-data1.docx-0-Protein_1
Caption: text; numbers correspond to unweighted spectral counts > 95% probability (for full list, see **Figure 8—source data 1**)  Full list of BioID hits obtained with wt or mutant Nkd1-BirA*

Paper: PMC7581431
